Paper: PMC3822571
Gene lists read by software from the paper's tables and supplementary files (Rummagene). Names were converted to human gene symbols, whatever the organism studied; row order is not kept.

Column: jcmm0014-2305.nxml--Gene_symbol
Caption: basal signal were eliminated, and we eventually selected 12 candidate genes as shown in **Table 1**  The names and function of up-regulated genes in cyclin A2 transfectant (HHUA-cycA) compared with HHUA-vec cell analysed with the Affymetrix oligonucleotide arrayFGF9AVENPTGER4RB1CC1PLAURPPLCRABP2SORBS1EMP1STC1CALB1SNTB1
Genes (12): AVEN, CALB1, CRABP2, EMP1, FGF9, PLAUR, PPL, PTGER4, RB1CC1, SNTB1, SORBS1, STC1
